Paper: PMC11218398
Gene lists read by software from the paper's tables and supplementary files (Rummagene). Names were converted to human gene symbols, whatever the organism studied; row order is not kept.

Column: 12943_2024_Article_2045.nxml-Table_2-Active_Inhibitory
Genes (7): CD226, KIR3DL1, KIR3DL2, KLRC1, KLRK1, NCR2, NCR3
